Paper: PMC7265371
Source: Rummagene, which extracts columns of genes from supplementary tables. Genes are given as human symbols even where the study used another organism, and not in the table's order.

Column: 41598_2020_Article_65884.nxml--Gene
Caption: cDNA synthesis using the ReverTra Ace qPCR RT Master Mix with gDNA Remover (Toyobo). CD**1**  Primer ListRPL32CD10CD90TAGLNACTA2OXTRDESIL6ANGPT1RAMP1
Genes (10): MME RPL32 RAMP1 IL6 OXTR THY1 DES ACTA2 ANGPT1 TAGLN
